Paper: PMC11703869
Gene lists read by software from the paper's tables and supplementary files (Rummagene). Names were converted to human gene symbols, whatever the organism studied; row order is not kept.

Column: DataSheet5.xlsx-Intersection_DEGs-DEGs_upregulated_only_in_second_morning_urine_samples
Genes (1158): A1BG, A2M, ABCC3, ABCC8, ABCC9, ABI2, ABL2, ABLIM2, ABRAXAS1, ACAT1, ADAM7, ADAMTS13, ADAMTS17, ADAMTS5, ADCY1, ADGRB3, ADGRD1, ADGRD2, ADGRE2, ADGRG1, ADGRL1, ADGRV1, ADORA1, AFMID, AGBL3, AGK, AGMAT, AGMO, AGPAT5, AHCYL2, AIMP2, AIRIM, AJAP1, AK5, AKAP12, AKAP5, AKR1A1, AKR1B1, AKR1D1, AKR7A2, ALAD, ALDOB, ALG1, ALG9, ANGPT1, ANGPT2, ANK3, ANKH, ANKRD10, ANKRD16, ANKRD33, ANKRD36, ANKS4B, ANO1, ANO4, AOAH, AOC1, AOX1, AP1M1, AP1S3, AP3B2, AP3M2, AP4E1, AP4M1, APOBEC3F, APOO, AQP10, ARAP3, ARHGAP25, ARHGAP4, ARHGEF15, ARHGEF3, ARMC7, ARMCX5-GPRASP2, ARRDC5, ASAP1, ASB15, ASCC1, ASGR1, ASIC4, ASL, ATOX1, ATP12A, ATP13A2, ATP1A4, ATP1B2, ATP5F1D, ATP6V1B1, ATP7B, ATP8A2, ATP9B, B9D1, BAIAP3, BBOX1, BBS2, BCAM, BCL2L12, BHMT2, BICC1, BICD1, BIRC6, BLM, BLTP2, BMPER, BPIFC, BRF2, BRINP2, BUD23, C10orf67, C12orf75, C1QA, C1QB, C1orf54, C21orf58, C2CD2L, C9orf50, CA2, CACNA1A, CACNA1E, CACNA1G, CACNA1I, CACNA2D4, CACNB4, CADM1, CADPS, CALHM5, CALN1, CAMK1, CAMK2B, CAMKK1, CAP2, CAPG, CASKIN1, CASQ2, CASR, CATSPERG, CATSPERT, CAV1, CBR4, CC2D2A, CCDC144A, CCDC148, CCDC149, CCDC159, CCDC62, CCDC88A, CCL19, CCN3, CCP110, CCR7, CCR9, CD163, CD226, CD33, CD34, CD37, CD4, CD52, CD6, CD74, CD81, CD84, CD86, CDC42BPA, CDH16, CDH18, CDH2, CDH26, CDH7, CDHR3, CDK18, CDKL1, CDKN2C, CDR2L, CELF4, CEP350, CEP41, CEP57L1, CEP83, CES3, CFAP298, CFAP43, CFAP54, CFAP65, CFAP68, CFAP70, CFAP97, CHAF1B, CHD1L, CHDH, CHGB, CHIT1, CHML, CHPF, CHRDL1, CHRNA6, CHRNB4, CHST1, CHST11, CIC, CKAP5, CLASP1, CLASP2, CLDN16, CLDN2, CLEC11A, CLEC18A, CLEC18B, CLMP, CLN5, CLNS1A, CLSTN2, CLU, CMBL, CMSS1, CNGB1, CNTRL, COA4, COG7, COG8, COL22A1, COL4A1, COL4A2, COL4A3, COLGALT2, COMMD1, COMMD2, COPS3, COQ7, COQ8A, CPB1, CPEB1, CPLANE1, CR2, CREB3L1, CREB5, CRLF1, CRLF2, CRLF3, CRX, CRYZL1, CSKMT, CSMD1, CSMD3, CTCFL, CTSZ, CUBN, CUL9, CWF19L1, CXCL12, CYB561A3, CYB5A, CYCS, CYP1A2, CYP2R1, CYP2S1, CYP2U1, CZIB, DALRD3, DBR1, DBT, DCAF10, DCBLD1, DCHS2, DCXR, DDC, DDX21, DDX51, DDX54, DFFA, DGKG, DHTKD1, DHX33, DHX34, DHX57, DIP2B, DIPK2B, DISP2, DKC1, DKK3, DLEC1, DLGAP1, DLX3, DMXL2, DNAH6, DNAH9, DNAI2, DNAJA3, DNAJC22, DNASE1, DNM1L, DNPH1, DPP4, DPP6, DRC3, DRC4, DRC8, DRC9, DSEL, DSG1, DTD1, DTYMK, DUSP19, DYNC2LI1, DYRK3, DYSF, E2F5, EAF2, EARS2, ECI2, ECT2, EDARADD, EEA1, EEFSEC, EFCAB11, EFR3B, EFTUD2, EGF, EIF1AY, EIF2A, EIF2B3, EIF2B5, EIF3F, EIF4A1, ELAVL4, ELF5, ELMO1, ELMOD3, ELP2, ELP6, EMILIN2, EMILIN3, EML6, EMP3, ENAH, ENDOV, ENPEP, ENTPD1, ENTREP3, EPB41L4B, EPB41L5, EPCAM, EPHA1, EPRS1, ERCC4, ERFE, ERG, ERICH6B, ESYT3, ETV7, EXD2, EXD3, EXOC6, EXOSC2, EYS, F2, FAHD1, FAM124A, FAM135B, FAM151A, FAM174A, FAM186A, FAM20A, FAM227B, FAM241A, FAM53B, FARP1, FAXDC2, FBXL18, FBXL2, FBXL6, FBXO41, FCAR, FDPS, FERMT2, FFAR1, FGF10, FGF12, FGF18, FGFR1, FGGY, FGL2, FHIT, FHL1, FHOD3, FKBP14, FKBP3, FOXB1, FOXP2, FOXRED1, FOXRED2, FREM3, FRMD3, FRMD4A, FRMPD1, FRMPD3, FSD2, FTL, FXYD3, FXYD4, FXYD6, GABBR1, GABPB2, GABRB1, GABRB3, GALNT14, GAMT, GAPT, GAREM2, GAS7, GATA5, GFAP, GFM1, GFOD1, GFRA2, GGH, GIMAP1, GIT1, GK5, GLB1L3, GLT8D1, GLYAT, GOLGA6L2, GOLGA7B, GPC6, GPM6A, GPNMB, GPR183, GPRIN3, GPX3, GRAMD1B, GRHL2, GRHPR, GRID2, GRIN2D, GRIP1, GRM1, GRM3, GSS, GSTK1, GSTM3, H4C3, HAAO, HAO2, HAUS2, HAUS6, HAVCR2, HBA1, HBA2, HBD, HBS1L, HCK, HDDC3, HEATR3, HEATR4, HEATR6, HERC2, HEXA, HGSNAT, HIC1, HK3, HLA-DQB2, HLCS, HLTF, HMGN3, HMGXB3, HOXC10, HPCAL4, HPN, HPS4, HS3ST2, HSCB, HSD17B12, HSD17B14, HSD17B2, HSD17B7, HSPA13, HTRA3, HVCN1, HYCC1, HYDIN, IARS1, ICAM4, ICE2, IDI2, IFI30, IGF1, IGF2BP2, IGFBP7, IGSF22, IGSF6, IKZF3, IL31RA, IPCEF1, IPO13, IRGQ, ITFG2, ITGA10, ITGA7, ITGAM, ITGB5, ITIH5, ITPRIPL1, JCAD, KCNA1, KCNA2, KCNAB2, KCNAB3, KCNC4, KCND1, KCNE3, KCNE4, KCNJ1, KCNJ3, KCNJ5, KCNJ6, KCNN3, KCTD16, KDM1A, KDM2B, KDM5D, KIAA0586, KIAA0825, KIAA0930, KIAA1549, KIAA1614, KIF3A, KIF3B, KIF5C, KIF7, KLC1, KLHL14, KLHL35, KLK3, KNG1, KRI1, KRT24, KRT38, KY, L2HGDH, LAMA3, LAX1, LCMT1, LCT, LCTL, LDB2, LDHB, LEAP2, LEP, LGALS1, LGMN, LHX4, LIG3, LIMD1, LIPG, LIPT1, LMLN, LMOD3, LMTK1, LPCAT2, LRCH3, LRP1, LRP12, LRP2, LRRC69, LRRC8B, LRRC8E, LTB4R, LTBP3, LTO1, LYPD1, LYPLAL1, LYRM4, LYRM7, LZTFL1, MACF1, MANBA, MAP3K19, MAP9, MARK4, MBTPS2, MCAM, MCM3AP, MCM8, MCPH1, MCRIP1, MCRIP2, MDM4, MEGF11, MEGF8, MEIS3, MELTF, METAP1D, METTL16, METTL22, METTL3, METTL6, MGA, MGAT4C, MGAT5B, MGST3, MICOS10, MICOS13, MIEF1, MIMS2, MINAR2, MINPP1, MIOX, MIS18BP1, MKKS, MLIP, MLLT3, MLXIPL, MMACHC, MMD2, MMP24-AS1-EDEM2, MMP9, MOCS1, MOV10L1, MPDZ, MPHOSPH9, MPP1, MROH2B, MRPL50, MRPS12, MRPS2, MRPS24, MRPS27, MRPS33, MS4A4A, MS4A7, MSL3B, MSRB2, MT-ATP6, MT-ATP8, MT-CO1, MT-CO2, MT-CO3, MT-CYB, MT-ND1, MT-ND2, MT-ND3, MT-ND4, MT-ND4L, MT-ND5, MTCL1, MTHFD1L, MTIF2, MTO1, MTR, MUC5AC, MUCL3, MVP, MYH7B, MYL3, MYOM2, MYPN, MYT1L, NAB1, NAPEPLD, NARS2, NAT9, NCALD, NCAN, NDUFA5, NDUFA9, NDUFB2, NEB, NECAB2, NEDD1, NEDD9, NEIL1, NEU3, NEURL3, NEUROD2, NEXMIF, NFATC1, NFE2, NFIB, NFIC, NFIX, NHLRC3, NIN, NIPAL3, NKG7, NLRP1, NMNAT3, NOC2L, NOL11, NOP58, NPDC1, NPHP4, NQO2, NR2F2, NREP, NRROS, NSL1, NT5C3B, NTRK1, NTRK3, NUBPL, NUCB2, NUDT22, NUGGC, NUP188, NUP210L, NUP42, OCIAD2, OR10V1, OR10Z1, OR11G2, OR1A1, OR1I1, OR2A5, OR2G6, OR4D9, OR52I1, ORAI2, ORC3, OSBPL6, OSCAR, OTOA, OTOGL, OTOP3, OTUD7A, OXA1L, P2RX1, P2RX7, P3H2, P3H3, PABPC1L, PAG1, PALD1, PAQR8, PAX7, PAXIP1, PCDH12, PCDHA9, PCDHGA1, PCID2, PCK1, PCOLCE, PCSK1N, PDCD5, PDE1C, PDE7A, PDE8A, PDPR, PEAK1, PEAR1, PEPD, PES1, PEX11G, PEX6, PFN1, PGAP1, PGAP4, PGBD5, PHF21A, PHPT1, PHTF1, PHYH, PIBF1, PIK3R5, PINLYP, PIP5K1B, PIWIL2, PKD1L1, PKHD1, PLA2G7, PLB1, PLBD2, PLEK2, PLEKHG4B, PLG, PLOD3, PLPPR2, PMM1, POC5, POFUT4, POGZ, POLH, POMGNT1, POP1, POU2AF3, POU2F3, PPARG, PPARGC1B, PPHLN1, PPIE, PPP1R1A, PPP1R9A, PRDM5, PRDX4, PRELID2, PRICKLE1, PRKAA2, PRKN, PRLR, PRNP, PROX1, PRPF19, PRPS1, PRPS2, PRR3, PRX, PRXL2A, PSG2, PSG5, PSMC1, PTCD1, PTCD3, PTDSS1, PTPN2, PTPN21, PTPN4, PTPRG, PTPRM, PTRH1, PWP1, QPRT, QRICH2, QTMAN, RAB30, RAB32, RAB3IP, RAD51D, RAD54L, RAI2, RANBP10, RAPGEF4, RARRES2, RASSF4, RBFA, RBFOX1, RBM20, RBM43, RBM6, RBMS3, RCAN2, RCCD1, RCN2, RCSD1, REM2, RFTN1, RFX2, RGL1, RGL3, RGMA, RGS19, RGS22, RHOBTB3, RIC8B, RIDA, RIMKLA, RINL, RIPOR2, RMND5B, RND2, RNF130, RNF168, RNF227, ROBO2, ROCK1, RORC, RPAP1, RPGRIP1L, RPL10A, RPL13, RPL21, RPL3, RPL5, RPL6, RPS2, RPS26, RPS4Y1, RPS6KL1, RPS9, RPSA, RSL1D1, RTCB, RUNX1T1, RYR3, S100PBP, SACK1B, SAGE1, SAMD4A, SBF2, SCAND3, SCGB2A2, SCRG1, SCUBE1, SDCCAG8, SDS, SEC14L4, SEC22C, SEC63, SELENOI, SEMA4A, SENP8, SERAC1, SETD5, SFRP2, SGIP1, SGMS2, SH2D2A, SHE, SHF, SHISA9, SIGLEC11, SIK2, SIRT3, SLC12A3, SLC13A3, SLC14A1, SLC16A10, SLC16A4, SLC16A6, SLC1A3, SLC22A11, SLC22A8, SLC22A9, SLC24A4, SLC25A12, SLC25A39, SLC25A4, SLC25A42, SLC25A45, SLC26A11, SLC26A2, SLC26A4, SLC2A11, SLC35D4, SLC36A2, SLC36A4, SLC37A3, SLC38A1, SLC38A7, SLC39A4, SLC3A1, SLC4A2, SLC5A4, SLC6A11, SLC6A20, SLC7A14, SLC7A8, SLCO1B1, SLF1, SLFN11, SLIT2, SMARCB1, SMG9, SNTN, SNX10, SNX30, SOAT1, SORCS3, SORL1, SOX12, SOX5, SP4, SPARC, SPART, SPATA16, SPATA21, SPDEF, SPDYE1, SPEF2, SPOCK2, SPX, SRFBP1, SRL, SRRM3, SSX2IP, ST3GAL5, ST7L, ST8SIA4, ST8SIA5, STAM, STAMBPL1, STEAP1B, STK31, STOX1, STRIT1, SUCLG1, SULF1, SULT2A1, SUPT6H, SWSAP1, SYCP1, SYNC, SYNPO, SYT11, SYT5, SYTL1, SYTL3, TACR1, TAF1L, TAF4B, TAL1, TBATA, TBC1D2B, TBCB, TBXAS1, TCEA3, TCEAL4, TCF7, TCTN3, TDRD9, TECPR1, TENM2, TET1, TFDP1, TFR2, TH, THG1L, TIMELESS, TIMM17A, TIMM8A, TIMM9, TLCD5, TLR10, TMC7, TMC8, TMED1, TMEM106C, TMEM108, TMEM126A, TMEM132A, TMEM138, TMEM160, TMEM176A, TMEM205, TMEM217, TMEM245, TMEM263, TMEM273, TMEM53, TMPRSS15, TMPRSS9, TMX4, TNC, TNFRSF9, TNNT2, TOP6BL, TOPBP1, TP73, TPH2, TPMT, TRAF1, TRAF3IP3, TRAF5, TRAIP, TRAPPC12, TRIM46, TRIML2, TRIT1, TRPV3, TSBP1, TSNAXIP1, TSPAN16, TSPAN2, TSPAN31, TSTD1, TTBK2, TTC13, TTC21B, TTC39A, TTC5, TTC7B, TTL, TVP23B, TXNDC12, TYMS, TYRO3, TYROBP, UAP1L1, UBE2O, UBE3D, UBR1, UBXN10, UCP2, ULBP2, UNC13C, UNC79, UNC93A, UPB1, UQCRFS1, USP13, USP14, USP31, USP46, UTP4, UTP6, VAV2, VCAM1, VEPH1, VIPAS39, VIRMA, VPS53, VWA3A, VWA7, VWF, WDR12, WSCD1, XPO4, XTBD1, ZBED11, ZBTB20, ZBTB40, ZBTB7C, ZC2HC1C, ZDHHC4, ZFAT, ZFYVE16, ZFYVE26, ZMAT1, ZMYM3, ZMYM5, ZNF141, ZNF19, ZNF200, ZNF230, ZNF268, ZNF273, ZNF318, ZNF334, ZNF33B, ZNF346, ZNF385D, ZNF397, ZNF430, ZNF462, ZNF507, ZNF536, ZNF549, ZNF557, ZNF563, ZNF568, ZNF573, ZNF580, ZNF583, ZNF605, ZNF66, ZNF662, ZNF667, ZNF678, ZNF684, ZNF689, ZNF69, ZNF699, ZNF714, ZNF721, ZNF75A, ZNF765, ZNF785, ZZEF1, ZZZ3
